Paper: PMC4482623 (part 38 of 41)
Source: Rummagene, which extracts columns of genes from supplementary tables. Genes are given as human symbols even where the study used another organism, and not in the table's order.

Column: pone.0130743.s007.xls-Top_15-Unnamed_13
Genes (2413): A1BG A2M AATF ABCA1 ABCC2 ABCD1 ABCD2 ABHD5 ABI1 ABL1 ABL2 ABLIM1 ACACA ACAT2 ACD ACIN1 ACOT13 ACTA1 ACTA2 ACTB ACTC1 ACTG1 ACTL6A ACTN1 ACTN2 ACTN4 ACTR2 ACTR3B ACTR8 ACVR1 ACVR1B ACVR2A ADA ADAM10 ADAM17 ADGRB1 ADIPOR1 ADK ADRB2 ADRM1 AFDN AFF4 AGAP2 AGFG1 AGO2 AGO3 AGO4 AGR2 AGR3 AGTRAP AHCYL1 AICDA AIFM1 AIMP2 AKAP1 AKAP3 AKAP4 AKAP8 AKT1 AKT2 ALB ALCAM ALDOA ALDOB ALK ALOX5 ALYREF AMFR AMIGO2 AMOT AMOTL2 AMPH ANAPC11 ANAPC7 ANK1 ANK3 ANKMY2 ANKRD13C ANKRD28 ANXA2 ANXA5 ANXA6 ANXA7 AP1B1 AP1M1 AP2A1 AP2B1 AP2M1 AP3B1 APBB1 APC APCS APEX1 APOA1 APOB APOBEC1 APOBEC3G APOE APP APPBP2 APPL1 APTX AR ARAF ARF1 ARF3 ARF6 ARFGAP3 ARFIP2 ARHGDIA ARHGEF11 ARHGEF6 ARHGEF7 ARIH2 ARNT ARPP19 ARR3 ARRB1 ARRB2 ASAP1 ASCC2 ASF1A ASF1B ASGR2 ASH2L ASL ATF2 ATF3 ATF4 ATF6 ATG16L1 ATG2A ATG7 ATIC ATL1 ATM ATN1 ATP13A2 ATP1A1 ATP1B1 ATP2A1 ATP2A2 ATP4A ATP5F1A ATP5F1B ATP5F1C ATP6AP2 ATP6V1A ATP8B1 ATR ATRX ATXN1 ATXN1L ATXN2 ATXN3 ATXN7 AUP1 AURKA AURKB AZIN1 BABAM1 BAG1 BAG2 BAG3 BAG4 BAG6 BAIAP2 BANF1 BAP1 BARD1 BAX BAZ1B BBS1 BBS2 BBS4 BCAN BCAP31 BCAR1 BCCIP BCKDK BCL10 BCL2 BCL2L1 BCL2L11 BCL6 BCR BECN1 BEGAIN BEX1 BGN BICDL2 BID BIN1 BIRC2 BIRC5 BLM BLNK BLOC1S2 BLOC1S6 BMAL1 BMF BMI1 BMP2 BMP4 BMP7 BMPR1A BMPR1B BMPR2 BMX BPGM BRCA1 BRCA2 BSCL2 BSG BTBD3 BTF3 BTK BTRC C1QBP C3 C5 C8A CACNA1A CACNA1C CACNA1E CALB1 CALCOCO2 CALM1 CALM2 CALM3 CALR CALU CAMK1 CAMK2A CAMK2D CAMK2G CAND1 CANX CAPN1 CAPZA1 CAPZA2 CARM1 CASK CASP1 CASP10 CASP2 CASP3 CASP4 CASP8 CASP9 CAST CAT CAV1 CAV3 CAVIN1 CBFA2T2 CBFA2T3 CBL CBS CBX1 CBX2 CBX3 CBX4 CBX5 CBX6 CBX7 CBX8 CCDC14 CCDC85B CCK CCL19 CCL2 CCL20 CCL3 CCL5 CCL7 CCNA1 CCNA2 CCNB1 CCND1 CCND3 CCNDBP1 CCNE1 CCNG2 CCNK CCNT1 CCR1 CCR10 CCR5 CCS CCT2 CCT3 CCT4 CCT5 CCT6A CCT7 CCT8 CD14 CD2 CD200 CD247 CD28 CD2AP CD2BP2 CD36 CD4 CD40LG CD44 CD59 CD63 CD79A CD81 CD82 CD84 CD9 CDC20 CDC23 CDC25A CDC27 CDC34 CDC37 CDC42 CDC50A CDC5L CDC6 CDC7 CDC73 CDCA5 CDH1 CDH2 CDK1 CDK11A CDK19 CDK2 CDK4 CDK5 CDK5R1 CDK5RAP3 CDK6 CDK7 CDK9 CDKN1A CDKN2A CDV3 CEACAM1 CEACAM6 CEBPA CEBPB CEBPE CEBPG CELF2 CENPA CENPB CEP126 CEP170 CEP350 CEP55 CEP70 CEP72 CEP76 CERS2 CETN2 CFH CFL1 CFLAR CFTR CGA CHAF1A CHD3 CHD4 CHDH CHEK1 CHEK2 CHERP CHGB CHIC2 CHMP2A CHRNA1 CHUK CIAO1 CIAPIN1 CIRBP CKAP4 CKAP5 CKB CLASP2 CLCF1 CLGN CLIC1 CLK3 CLN3 CLN5 CLN8 CLNS1A CLSTN1 CLTC CLU CNBP CNGB1 CNOT1 CNOT4 CNOT8 CNST CNTN1 CNTN2 COG5 COIL COL1A1 COL2A1 COL4A1 COL4A3 COL8A1 COLQ COMMD1 COMMD3 COP1 COPB1 COPB2 COPG1 COPG2 COPS2 COPS4 COPS5 COPS6 COPS7A COPZ1 COQ6 COQ8A CORO1A CORO1C CORT COX17 COX7A2 CPAMD8 CPB2 CPEB4 CPNE1 CPNE4 CPSF1 CPSF6 CPT2 CPTP CR2 CRADD CRCP CREB1 CREB3 CREB3L2 CREB3L4 CREBBP CREM CRHR1 CRHR2 CRK CRKL CRMP1 CRYAB CSE1L CSF2RB CSK CSN1S1 CSNK1A1 CSNK1E CSNK1G2 CSNK2A1 CSNK2A2 CSNK2B CSTA CTBP1 CTBP2 CTDSPL CTNNA1 CTNNB1 CTNND1 CTSB CTSS CTTN CUL1 CUL2 CUL3 CUL4A CUL4B CUL5 CUL7 CXADR CXCL8 CXCR3 CYB5A CYFIP1 CYFIP2 CYP17A1 CYP2E1 CYP4F2 CYTH1 CYTH2 DAB2 DAG1 DAXX DAZ1 DAZAP2 DBNL DCAF1 DCC DCD DCPS DCTN1 DCTN2 DCUN1D1 DDA1 DDB1 DDIT3 DDX1 DDX17 DDX20 DDX21 DDX24 DDX39A DDX39B DDX3X DDX42 DDX46 DDX5 DDX54 DDX56 DDX6 DEDD DERL1 DES DFFA DFFB DGKA DHX15 DHX16 DHX9 DIABLO DICER1 DIDO1 DISC1 DLG1 DLG3 DLG4 DLL1 DMBT1 DMD DMXL2 DNAAF10 DNAJA1 DNAJA3 DNAJB1 DNAJB11 DNAJB9 DNAJC8 DNM1 DNM1L DNM2 DNMT1 DNMT3A DNMT3B DNPEP DPM1 DPY30 DRD1 DRD4 DSP DST DSTN DTNBP1 DTX1 DTX2 DUSP2 DVL2 DVL3 DYDC1 DYNC1H1 DYNLL1 DYNLL2 DYRK1A DYRK1B E2F1 E2F4 EBP ECE1 ECPAS ECSIT ECT2 EDAR EDEM1 EDF1 EDNRB EED EEF1A1 EEF1D EEF1G EEF2 EEF2K EFEMP2 EFNB3 EFS EFTUD2 EGFR EHMT2 EIF2AK2 EIF2AK4 EIF2B1 EIF2S1 EIF3E EIF3F EIF3H EIF3I EIF4A1 EIF4A3 EIF4E EIF4E2 EIF4EBP1 EIF6 ELAVL1 ELF3 ELK1 ELL ELOB ELOC ELP1 ELSPBP1 EMC2 EMD EMG1 EML1 ENO1 ENO2 ENSA EP300 EPAS1 EPB41 EPB41L1 EPB41L3 EPHA2 EPHA3 EPHA4 EPHA7 EPM2AIP1 EPOR EPRS1 EPS15 EPS8 ERBB2 ERBB3 ERBB4 ERBIN ERCC3 ERH ERVW-1 ESR1 ESR2 ESRRA ESRRG ETS1 ETV5 EWSR1 EXOC1 EXOC2 EXOC5 EXOC7 EXOC8 EXOSC10 EXOSC2 EXOSC5 EXOSC6 EXT2 EZH2 EZR F10 F13A1 F2 FADD FAF1 FAF2 FAM3A FANCA FANCC FANCG FANCL FANCM FAS FASLG FBF1 FBL FBLN1 FBP1 FBXL12 FBXL19 FBXO25 FBXO6 FBXW7 FDFT1 FEM1B FERMT2 FES FEZ1 FGA FGF2 FGFR1 FGFR2 FGFR3 FGFR4 FGR FHL1 FHL2 FHL3 FIBP FIS1 FKBP1A FKBP4 FLNA FLNB FLNC FLOT1 FLOT2 FLT1 FLT4 FMNL1 FN1 FNBP4 FOS FOXA2 FOXJ1 FRA10AC1 FSHR FTH1 FTL FUBP1 FUBP3 FUS FXR2 FYN FZD4 FZR1 G3BP1 G3BP2 GABARAP GABARAPL1 GABARAPL2 GABBR1 GABRA3 GABRB1 GABRR1 GADD45A GADD45G GAGE5 GALNT12 GAPDH GAS1 GATA1 GATA3 GCAT GCH1 GCK GEM GEMIN4 GEMIN5 GFAP GFI1B GGA1 GGA2 GHR GHRL GIPC1 GIT1 GIT2 GJA1 GJA5 GK GLI1 GLI3 GLP1R GLRX GLRX3 GLUD1 GLUL GMCL1 GMCL2 GNA12 GNA13 GNAI1 GNAI2 GNAI3 GNAO1 GNAQ GNAS GNAZ GNB1 GNB2 GNB3 GNB4 GNB5 GNG4 GOLGA2 GOLGB1 GOPC GORAB GORASP2 GP1BA GPHN GPR3 GPRASP1 GPRASP2 GPS2 GRB2 GRHL3 GRHPR GRIA1 GRID2 GRIN2A GRIN2B GRIP1 GRK2 GRK5 GRN GSK3A GSK3B GSTA1 GSTK1 GSTO1 GTF2A1 GTF2B GTF2E1 GTF2F1 GTF2H1 GTF2I GTF3C1 GUCY2F GUSB GZMA H1-0 H1-1 H1-2 H1-5 H2AC18 H2AC20 H2AX H2AZ1 H2BC21 H3-3A H3-4 H3C1 H3C14 H3C15 H4C1 H4C16 H4C9 HACD3 HAP1 HAX1 HBP1 HCFC1 HCK HCN1 HCN2 HDAC1 HDAC11 HDAC2 HDAC3 HDAC4 HDAC5 HDAC6 HDAC7 HDAC8 HDAC9 HDGF HECW2 HEMK2 HERPUD1 HES1 HEYL HGH1 HGS HIF1A HIPK2 HIRA HIVEP1 HJURP HK2 HLA-A HLA-B HLA-C HLA-E HMBOX1 HMGA1 HMGB1 HMGB2 HMGN1 HMOX1 HNRNPA0 HNRNPA1 HNRNPA2B1 HNRNPAB HNRNPC HNRNPD HNRNPF HNRNPH1 HNRNPH2 HNRNPK HNRNPL HNRNPM HNRNPR HNRNPU HNRNPUL1 HOMER1 HOXA1 HOXA11 HOXA5 HOXA9 HOXB9 HOXC9 HOXD4 HP1BP3 HPRT1 HRAS HSD17B7 HSF1 HSF4 HSP90AA1 HSP90AB1 HSP90B1 HSPA1A HSPA1B HSPA1L HSPA2 HSPA4 HSPA5 HSPA8 HSPA9 HSPB1 HSPB2 HSPB3 HSPB8 HSPBP1 HSPD1 HTR1A HTT HUS1 HUWE1 IARS1 ICAM1 ICOS ID1 ID2 ID3 IDE IFIT3 IFITM1 IFNAR2 IFNGR1 IFT172 IFT54 IGBP1 IGF1R IGF2 IGF2R IGFBP3 IGFBP7 IGSF8 IK IKBIP IKBKB IKBKE IKBKG IL10RA IL10RB IL12B IL12RB1 IL16 IL18 IL1A IL1RAP IL22 IL23A IL4 IL4R IL6ST ILF2 ILF3 ILK IMMT IMPA1 IMPACT ING1 ING2 ING3 ING4 ING5 INHBA INO80B INPP5D INPPL1 INSR INTS3 INTS6 IPO11 IPO13 IPO4 IPO5 IQCB1 IQGAP1 IRAK1 IRAK2 IRAK3 IRAK4 IRF2 IRF3 IRF6 IRF7 IRF9 IRS1 ISG15 ISL1 ITCH ITGA4 ITGA7 ITGA8 ITGAL ITGAV ITGB1 ITGB2 ITGB7 ITPR1 ITPR3 ITSN1 ITSN2 JAK1 JAK2 JAK3 JMJD6 JUN JUNB JUND JUP KANSL1 KARS1 KAT2A KAT2B KAT5 KAT7 KAT8 KBTBD7 KCNB1 KCNC1 KCND2 KCND3 KCNG1 KCNH1 KCNH2 KCNJ11 KCNJ12 KCNN4 KCNQ1 KCNQ2 KCTD13 KCTD17 KDM1A KDM5B KDM6A KDR KDSR KEAP1 KHDRBS1 KHDRBS2 KIAA0408 KIAA1549 KIF5B KIFBP KISS1 KIT KLF10 KLF2 KLF6 KLHL12 KLRD1 KMT2A KNG1 KPNA1 KPNA2 KPNB1 KRAS KRT1 KRT15 KRT18 KRT19 KRT20 KRT8 KRTAP4-12 LAMA1 LAMA5 LAMC1 LAMC3 LAMTOR3 LARS2 LAT LATS1 LATS2 LBP LCK LCN1 LDB1 LDHA LDLR LDOC1 LEF1 LEPROTL1 LGALS1 LGALS3BP LGR4 LIFR LIG4 LIMK1 LMNA LMNB1 LMO2 LNX1 LNX2 LPL LRIF1 LRP1 LRP2 LRP4 LRP5 LRP6 LRP8 LRRC4C LRRFIP1 LRRK2 LRSAM1 LSM1 LSM2 LSM3 LSM4 LSM7 LTA LTA4H LTF LUC7L2 LYAR LYN LYRM7 LYST LZTR1 MACF1 MAD2L1 MAFG MAG MAGEA11 MAGEA4 MAGED1 MAGI1 MAGI3 MAGOH MAML3 MAP1LC3A MAP1LC3B MAP2K1 MAP2K7 MAP3K10 MAP3K11 MAP3K14 MAP3K20 MAP3K5 MAP3K7 MAP4 MAP4K2 MAP4K4 MAPK1 MAPK10 MAPK12 MAPK13 MAPK14 MAPK3 MAPK6 MAPK7 MAPK8 MAPK8IP2 MAPK9 MAPT MARK1 MARK2 MARK3 MASP1 MAST1 MATN1 MATN2 MAX MBD1 MBD2 MBD3 MBIP MBP MC1R MC4R MCL1 MCM10 MCM2 MCM3 MCM4 MCM5 MCM6 MCM7 MCRS1 MDC1 MDFI MDM2 MDM4 MECP2 MED1 MED14 MED15 MED20 MED21 MED24 MED25 MED26 MED28 MED31 MED4 MED7 MED9 MEF2A MEF2C MEF2D MEIS1 MELK MEN1 MEOX2 MEP1A MEP1B MEPCE MET MFN1 MFN2 MGMT MGRN1 MID2 MIS12 MITF MKLN1 MLC1 MLH1 MLLT3 MLX MME MMP14 MMP2 MMP9 MMS19 MNAT1 MOB1A MOB4 MOCS2 MORF4L1 MORF4L2 MPG MPP3 MPRIP MPZL2 MRPL12 MRPL2 MRPL44 MRPL58 MRPS18B MRTO4 MSH2 MSN MSX1 MTA1 MTA2 MTAP MTMR9 MTOR MUC13 MUC2 MUC5B MUSK MVP MYB MYBBP1A MYC MYCBP MYD88 MYH10 MYH9 MYOC MYOD1 MYPN NAA38 NACC1 NAF1 NAGK NAMPT NBR1 NCAN NCAPH NCOA1 NCOA3 NCOA6 NCOR1 NCOR2 NCS1 NCSTN NDC80 NDEL1 NDN NDUFA2 NDUFAB1 NDUFS3 NDUFS4 NDUFS6 NDUFS8 NEB NECTIN1 NECTIN2 NEDD4 NEDD4L NEDD8 NEK2 NEK6 NEK9 NEO1 NEU1 NEURL1B NEUROD4 NF2 NFIC NFKB1 NFKB2 NFKBIA NFKBIB NFKBIL1 NFX1 NFYA NFYC NGFR NHERF1 NHERF2 NHERF4 NHLH1 NHLRC1 NIF3L1 NINL NKX3-1 NLK NLRC4 NMB NME2 NMI NMT1 NMU NOC2L NOD2 NOL3 NONO NOS1 NOS2 NOS3 NOTCH1 NOXA1 NPLOC4 NPM1 NPR1 NPR2 NPR3 NPTX1 NPTX2 NPY NR0B2 NR1H2 NR1I3 NR3C1 NR4A1 NR4A2 NR5A1 NRDC NRF1 NRIP1 NRL NRP1 NRXN1 NSD2 NSD3 NSF NSL1 NTRK1 NTRK2 NTSR1 NUB1 NUCLEOLIN NUDCD2 NUDT21 NUDT3 NUMA1 NUMB NUMBL NUP153 NUP205 NUP214 NUP62 NUP98 NXF1 OCRL OGT OIP5 OPRL1 OPTN ORC4 OS9 OSGEP OSTF1 OTUB1 OTUD4 OTX2 OXSR1 P3H1 P4HB PABPC1 PABPC4 PACSIN2 PACSIN3 PAFAH1B3 PAICS PAK1 PAK2 PAK6 PAM16 PAN2 PARD6G PARK7 PARP1 PAWR PAX3 PAX6 PAXIP1 PBRM1 PBX1 PCBD1 PCBD2 PCBP1 PCBP2 PCDHB5 PCGF2 PCK1 PCMT1 PCNA PDCD1 PDCD6IP PDE4DIP PDE9A PDGFRA PDGFRB PDHB PDIA2 PDIA3 PDIA4 PDIA6 PDLIM7 PDPK1 PDZK1 PEX14 PEX19 PEX5 PFDN1 PFDN6 PFKL PFKM PFN1 PFN2 PGR PHAX PHB1 PHB2 PHC2 PHF1 PHF20L1 PHF5A PHKG2 PIAS1 PIAS2 PIAS3 PIAS4 PICK1 PIGK PIGN PIGY PIK3CA PIK3R1 PIK3R2 PIN1 PKD1 PKM PKN1 PLAT PLCG1 PLEKHA1 PLEKHA5 PLEKHF2 PLK1 PLOD3 PLSCR1 PLXNB3 PML PMS1 PMS2 PNKP PNMA1 POLA2 POLB POLD1 POLD3 POLR1E POLR2A POLR2B POLR2C POLR2D POLR2E POLR2G POLR2J POLR2M POLR3D POMC POMP POR POT1 POU2F1 POU5F1 PPARA PPARG PPARGC1B PPHLN1 PPIA PPIB PPIC PPM1B PPM1F PPP1CA PPP1CB PPP1CC PPP1R12A PPP1R16A PPP1R2 PPP1R9B PPP2CA PPP2CB PPP2R1A PPP2R2A PPP2R2B PPP2R5C PPP3CA PPP3CC PPP3R1 PPP4C PPP5C PPP6R1 PPP6R3 PQBP1 PRC1 PRDX1 PRDX2 PRDX4 PRDX5 PRDX6 PRKAA1 PRKAA2 PRKAB2 PRKACA PRKACB PRKAR1A PRKAR2A PRKCA PRKCB PRKCD PRKCE PRKCG PRKCI PRKCZ PRKDC PRKN PRMT1 PRMT5 PRMT6 PRMT7 PRNP PRPF19 PRPF3 PRPF4 PRPF40A PRPF8 PRRC2A PRSS23 PSAP PSEN1 PSEN2 PSENEN PSMA1 PSMA2 PSMA3 PSMA4 PSMA5 PSMA6 PSMA7 PSMB1 PSMB2 PSMB3 PSMB4 PSMB5 PSMB7 PSMC1 PSMC2 PSMC3 PSMC4 PSMC5 PSMC6 PSMD1 PSMD11 PSMD13 PSMD14 PSMD2 PSMD4 PSMD5 PSMD8 PSME2 PSME3 PTBP1 PTCD3 PTEN PTGES3 PTGIR PTH1R PTK2 PTK2B PTMA PTN PTPA PTPN11 PTPN12 PTPN6 PTPRC PTPRE PUF60 PUM2 PVR PWP1 PXN PYCARD QKI RAB10 RAB11A RAB11B RAB1A RAB1B RAB25 RAB27A RAB2A RAB3A RAB3B RAB3GAP1 RAB4A RAB5A RAB5B RAB5C RAB6A RAB7A RAB8A RABAC1 RAC1 RACGAP1 RACK1 RAD1 RAD21 RAD23A RAD23B RAD50 RAD51 RAD54B RAD9A RAE1 RAF1 RALA RALGDS RALYL RAN RANBP1 RANBP10 RANBP2 RANBP9 RANGAP1 RAP1A RAP1B RAP2A RARA RARG RASA1 RASGRP2 RASSF1 RB1 RBBP4 RBBP5 RBBP6 RBBP7 RBBP8 RBCK1 RBFOX1 RBFOX2 RBL1 RBL2 RBM10 RBM14 RBM18 RBM22 RBM39 RBM4B RBM8A RBMX RBMXL2 RBPJ RBPMS RBX1 RC3H1 RCC1 RCHY1 RDH13 RDX RELA RELB RERE RET RFX2 RFX3 RGS2 RGS20 RGS9 RHOA RHOXF2 RICTOR RIDA RING1 RIOK2 RIPK1 RIPK2 RLIM RLN3 RMDN3 RND3 RNF10 RNF11 RNF111 RNF114 RNF115 RNF181 RNF2 RNF32 RNF4 RNF43 RNF5 RNF7 RNPS1 RPA1 RPA2 RPA3 RPAP3 RPH3AL RPL11 RPL14 RPL19 RPL23 RPL23A RPL24 RPL30 RPL31 RPL37 RPL37A RPL4 RPL5 RPL6 RPL8 RPLP1 RPN1 RPS10 RPS11 RPS12 RPS13 RPS14 RPS15 RPS15A RPS16 RPS18 RPS19 RPS2 RPS20 RPS21 RPS23 RPS24 RPS25 RPS26 RPS27 RPS27A RPS3 RPS3A RPS5 RPS6 RPS6KA1 RPS6KA5 RPS6KA6 RPS6KB1 RPS7 RPS8 RPS9 RPSA RPTOR RRP1B RTF1 RTKN RTN4 RUFY1 RUNX1 RUNX1T1 RUVBL1 RUVBL2 RXFP3 RXRA RYBP RYK RYR1 RYR2 S100A1 S100A10 S100A13 S100A8 S100A9 S100B S100P S1PR1 SAE1 SAFB SAFB2 SAMHD1 SAP18 SART1 SART3 SAT1 SAV1 SBF1 SCARB1 SCFD1 SDC1 SDC2 SDCBP SDCBP2 SDHA SDHB SDR16C5 SEC13 SEC22B SEC23A SEC23B SEC24C SEC61B SEL1L SELENOS SELL SERBP1 SERINC1 SERPINA1 SERPINA4 SERPINA5 SERPINB3 SERPINE1 SERPINH1 SERTAD1 SET SETD1A SETDB1 SF1 SF3A1 SF3A2 SF3A3 SF3B1 SF3B2 SF3B3 SF3B4 SFN SFPQ SGK1 SGTA SGTB SH2B1 SH2D1A SH3BP4 SH3GL1 SH3GL2 SH3GL3 SH3GLB1 SH3KBP1 SHBG SHC1 SHCBP1 SIAH1 SIAH2 SIN3A SIN3B SIPA1L1 SIRAL1 SIRT1 SIRT2 SIRT3 SIRT5 SIRT7 SIVA1 SKA1 SKI SKIC2 SKIL SKP1 SKP2 SLC22A2 SLC25A10 SLC25A3 SLC25A5 SLC25A6 SLC27A1 SLC31A2 SLC37A3 SLC3A2 SLC7A8 SLX4 SMAD1 SMAD2 SMAD3 SMAD4 SMAD5 SMAD7 SMAD9 SMARCA2 SMARCA4 SMARCA5 SMARCAD1 SMARCB1 SMARCC1 SMARCC2 SMARCD1 SMARCE1 SMC1A SMC3 SMN1 SMNDC1 SMURF1 SMURF2 SMYD1 SMYD3 SNAP23 SNAP25 SNAP29 SNAPC1 SNAPIN SNCA SNCAIP SND1 SNF8 SNRNP200 SNRNP70 SNRPD1 SNRPD2 SNRPD3 SNRPF SNRPG SNTA1 SNU13 SNUPN SNW1 SNX1 SNX13 SNX2 SNX22 SNX27 SNX9 SOCS1 SOCS2 SOCS3 SOD1 SORT1 SOS1 SOX2 SOX30 SOX9 SP1 SPP1 SPRY2 SPSB2 SPTAN1 SPTBN1 SQSTM1 SRA1 SRC SRD5A3 SREBF1 SREBF2 SRPK1 SRPK2 SRPRB SRRM1 SRRM2 SRSF1 SRSF11 SRSF2 SRSF3 SRSF5 SRSF9 SS18 SSB SSBP1 SSTR2 SSTR3 SSTR5 ST13 STAM STAMBP STAMBPL1 STAT1 STAT3 STAT5A STAT5B STAT6 STAU1 STC2 STIP1 STK11 STK16 STK24 STK25 STK26 STK3 STK33 STK38 STK39 STK4 STMN2 STN1 STRAP STRN4 STUB1 STX1A STX5 STX6 STX7 STXBP1 SUB1 SUCLA2 SUCLG2 SUFU SUGT1 SULT1E1 SULT2B1 SUMO1 SUMO2 SUMO3 SUMO4 SUN2 SUPT5H SUV39H1 SUV39H2 SUZ12 SVIL SYK SYN2 SYNCRIP SYT1 SYTL2 SYVN1 TAB1 TAB2 TAB3 TAC1 TAC3 TADA2A TAF1 TAF10 TAF1B TAF1D TAF6 TAF9 TAL1 TAP2 TARDBP TAT TBCD TBK1 TBP TBPL1 TBXA2R TCEA2 TCERG1 TCF12 TCF3 TCF4 TCP1 TDP2 TEAD1 TEAD3 TEK TENT5A TEP1 TERF1 TERF2 TERF2IP TERT TESK1 TEX11 TFAP2A TFAP2B TFAP2C TFAP4 TFF1 TFG TFRC TGFB1 TGFB1I1 TGFB2 TGFBR1 TGFBR2 TGM2 THBS1 THG1L THOP1 THRA THRAP3 TIA1 TIMELESS TIMM8B TIMP1 TINF2 TIRAP TJP1 TK1 TLE1 TLE2 TLE3 TLE5 TLN1 TLR4 TMED9 TNC TNF TNFAIP3 TNFRSF14 TNFRSF1A TNFRSF1B TNFRSF25 TNFRSF8 TNFSF11 TNFSF13 TNIK TNIP1 TNK2 TNKS2 TNNI1 TNNT1 TNNT3 TNRC6A TNRC6B TOLLIP TOM1L1 TOMM20 TOMM40 TOP1 TOR1A TP53 TP53BP1 TP53BP2 TP53RK TP63 TP73 TPD52L2 TPM1 TPR TRA2A TRADD TRAF1 TRAF2 TRAF3 TRAF3IP2 TRAF4 TRAF5 TRAF6 TRAIP TRAM1 TRAP1 TRAPPC12 TRAPPC2 TRAPPC2L TRAPPC3 TRAPPC6A TRDN TRIB3 TRIM21 TRIM23 TRIM27 TRIM28 TRIM29 TRIM32 TRIM33 TRIM37 TRIM39 TRIM63 TRIM69 TRIP10 TRIP12 TRIP13 TRIP4 TRIP6 TRPC1 TRPC5 TRRAP TSC22D1 TSC22D3 TSG101 TSSK3 TTC28 TTN TUBA1A TUBA1B TUBA1C TUBA4A TUBB TUBB2A TUBB3 TUBB4B TUBG1 TUBGCP2 TUBGCP3 TUBGCP4 TUFM TWF2 TXN TXNDC17 TXNIP TXNL1 TXNRD1 TYROBP U2AF1 U2AF2 UBA1 UBA2 UBAC1 UBAP2L UBB UBC UBD UBE2C UBE2D1 UBE2D2 UBE2D3 UBE2D4 UBE2E1 UBE2E2 UBE2E3 UBE2G2 UBE2H UBE2I UBE2K UBE2L3 UBE2M UBE2N UBE2U UBE2V1 UBE2V2 UBE2W UBE3A UBE3C UBE4B UBL4A UBL5 UBQLN1 UBQLN2 UBQLN4 UBR4 UBR5 UBXN1 UBXN7 UCHL1 UCHL3 UCHL5 UCN UFD1 UGDH UGGT1 UGP2 UGT1A1 UIMC1 ULBP1 UNC119 UNC13B UPF1 UPF2 UPK2 URM1 USF1 USO1 USP11 USP15 USP18 USP2 USP20 USP21 USP22 USP25 USP28 USP30 USP36 USP38 USP39 USP48 USP5 USP6NL USP7 USP8 USP9X UTP14A UTRN VAMP2 VAPA VAPB VASP VAV1 VAV2 VCAM1 VCAN VCL VCP VCPIP1 VDAC1 VDAC2 VDR VEGFA VHL VIM VKORC1 VPS35 VPS36 VPS4B VTN WAS WASL WBP11 WDFY1 WDR20 WDR45 WDR48 WDR5 WDR77 WDR82 WNK1 WNT4 WRN WWP1 XBP1 XIAP XPO1 XPO5 XRCC5 XRCC6 XRN1 YAE1 YAP1 YBX1 YBX3 YEATS4 YES1 YME1L1 YTHDC1 YWHAB YWHAE YWHAG YWHAH YWHAQ YWHAZ YY1 YY1AP1 ZAP70 ZBED1 ZBTB16 ZBTB17 ZBTB25 ZBTB32 ZBTB43 ZBTB48 ZBTB5 ZBTB9 ZFP36 ZFP64 ZHX1 ZNF148 ZNF212 ZNF24 ZNF273 ZNF420 ZNF423 ZNF473 ZNF496 ZNF512B ZNF638 ZNHIT3 ZNRD2 ZNRF3 ZP3 ZSCAN1 ZW10 ZWINT ZYX ZZZ3
